Paper: PMC7487883
Gene lists read by software from the paper's tables and supplementary files (Rummagene). Names were converted to human gene symbols, whatever the organism studied; row order is not kept.

Column: 12859_2020_3731_MOESM2_ESM.xlsx-Literature_biomarker_dataset-Unnamed_1
Caption: dataset, 18 of the 22 proteins were detected as having significant location changes (Table S-**5**)  Additional file 2: Table S5. Predicted subcellular locations and P values of proteins in the literature biomarker dataset and the human protein atlas biomarker dataset
Genes (18): BCL2, AKT1, BRD4, BCAR1, TET2, CYSLTR1, PRKCB, NHERF1, HNRNPK, CACYBP, NDRG1, AHR, STAT3, ARRB1, ELAVL1, SMAD3, PRKCA, CDKN1B

Column: 12859_2020_3731_MOESM2_ESM.xlsx-HPA_biomarker_dataset-Unnamed_1
Genes (791): VPS53, HARS1, CASK, KAT6B, NAA10, PATZ1, SLC20A2, FUCA1, RELA, PTRH2, OCRL, IDH2, LZTS1, UQCC3, DHDDS, HNRNPA2B1, GJB1, SNCAIP, TOR1AIP1, GTF2I, UBE3A, PRODH, AXIN2, GALNT11, NDUFAF3, SPAST, AAGAB, GNE, MRPS23, KCNJ2, GBA1, DPM3, ATP6AP1, VPS16, NADK2, TRAF3IP2, SLX4IP, DNAJC3, CHUK, ANKS6, FXN, GLI2, RNF113A, ACOX1, DOCK6, GLYCTK, TRIM44, TNFRSF13B, FUS, PSPH, DNMT3A, GCK, POR, ALG1, LPIN2, SH3BP2, FANCL, PTPN22, SPRY2, VPS13A, PIEZO2, DDX41, DVL1, IVD, C1GALT1C1, ZC3H14, AKT1, KRAS, STAMBP, NCOA1, DLX4, POLR3B, H4C3, ECHS1, MMAA, PDE6D, SLC27A4, HDAC9, EEF2, ZMYM3, DVL3, COG1, GFER, ALDH18A1, MARS2, GLRX5, ATXN3, ACTN2, KRT1, ARID5B, DPM1, BPNT2, BIN1, OPHN1, GRN, SLC2A1, LEMD2, PEPD, CLCN2, CPLANE1, TTI2, GCNT2, TRIP11, GPC6, UQCRC2, SH3GL1, ATRX, CLDN3, NSD3, GLMN, ALDH3A2, NBAS, HPRT1, EPS8, ACVR1B, LAS1L, PRKX, NDUFS2, ADSL, HNF1B, STUB1, KARS1, BRAF, ATM, TYK2, CUL3, SNAP29, HGSNAT, ANKRD11, ATP5F1A, EPHB2, SOX9, ABHD5, TCF7L2, KY, COX6A1, ZFYVE19, TRAIP, TSHZ3, VARS2, SERPINF2, COA6, MCM4, LMNA, ERLIN2, EPB41L1, CD74, ERBB3, TBC1D4, FBXO31, MRPL44, CEP290, ARHGAP20, SRP72, LOXL1, H6PD, CHEK2, ORC6, H4C1, DLAT, PAFAH1B1, TPRN, ACADS, ITGB6, PER3, EPCAM, TARDBP, GORAB, PRPF31, PCYT1A, NHERF1, GRHL2, UQCRQ, PEX26, PEX14, TPM1, AARS1, AGPAT2, ATP2C1, TP53BP1, UNC93B1, MGME1, GSDME, HMBS, SPTAN1, CEP164, GBE1, RPL21, SAMD9, LIFR, FAM111A, UNG, ERCC1, LRRK2, PNPT1, ZMYM2, RARS1, FZD6, TSC1, KATNIP, GNPTG, ZNF81, AP5Z1, AIP, DDHD2, TET2, LMNB2, TRDN, ROR2, EARS2, MUC5B, PLA2G5, SUCLG1, VMA22, NANOS1, GOSR2, SNTA1, CTNNA1, CANT1, TFG, IDH3B, H4C4, MSH2, RET, HFE, ABCC8, MCCC1, MLPH, SYNE4, ATP7B, AIMP1, IDUA, USP9X, DIS3L2, WDR73, ISCU, XPNPEP3, TP53, VAPB, KRT17, IRF7, BCKDHA, BRIP1, TAP1, JUP, SLC35C1, DIAPH2, COPA, USH1C, ABCD3, PTCH1, KIF14, CUL4B, ASS1, ECE1, RIGI, SLC1A1, SPTLC1, TSHZ1, EIF4G1, TMEM165, RBM10, DARS2, RRM2B, XRCC4, COG5, AP4B1, SLC9A1, PPARG, AMT, KPTN, VPS35, SORL1, MAN1B1, NSMCE2, NOTCH1, MOCS1, RBM15, MIB1, GNAS, CDKL5, ADK, ABL1, RFX5, ALOX12, COQ4, CCBE1, SURF1, WNK4, CDH3, CTCF, B4GALT7, PTPN11, NDUFAF4, FANCE, NT5E, PHF23, CERT1, PDE4D, TFRC, DEAF1, TRIM37, SIK1, TCIRG1, CREB1, CHRM2, UBE3B, ABI1, GPI, MN1, SAMD9L, TRIOBP, ATOH7, CYCS, ALDH6A1, HOMER2, CDK5RAP2, CHCHD2, ISG15, RPS7, SLC16A1, GALNT3, KIAA1549, MCTP2, PNPLA8, RAD21, SS18, HSPD1, PSAP, TOP1, PRKAG2, H4C16, MICU1, CPAMD8, GRXCR1, CLP1, HESX1, KLC2, CHD4, MMUT, EZH2, TUBA8, THOC2, P4HA2, PRKCH, PINK1, HNRNPK, NSD1, CASP8, DLD, C9orf72, DYNC2H1, KIF1C, GOPC, PRKCD, H4C11, TUBA1A, COX5A, HNRNPA1, TAF1, VCP, PEX13, NF2, PHF1, DKC1, RPSA, WASHC4, NFKB2, MMP3, ELP4, MRPL3, EIF4E, APPL2, LRP4, PICALM, POLG2, PQBP1, SIGMAR1, CHAMP1, GNPTAB, TRMT5, GSN, FH, KLHL7, GPSM2, LONP1, GTPBP3, RSPO1, HIP1, SUCLA2, RPS6KA3, IMMP2L, TACO1, COQ9, ARSA, LARS2, DYNC2I2, EIF4A3, VPS45, ACADM, HSD17B10, GALE, PDP1, SLC39A14, CARS1, TMEM17, H4C9, SLITRK6, COQ7, NONO, MED12, NEK1, HGF, SCN9A, TMTC3, MYH9, GIPC3, BCS1L, HNRNPH2, SERPINB6, HRAS, GNS, FGFR4, KDM6A, FERMT1, COX10, WHRN, GOLGA5, PFKM, PPP2R5D, LARS1, MDM2, BRD4, IFT74, NSUN3, FBXL4, MECOM, MCCC2, JAG1, CRTAP, KCNQ1, PUS1, INPPL1, ALG13, PDHB, CHM, RB1, SMARCE1, PSEN1, TFAP2B, MOCOS, DNM2, GFM1, GALK1, DENND1B, FES, TRIP4, IL17RD, CDH23, MELK, MXI1, PDSS2, CAPN1, COX6B1, C7, ATF1, H4C14, P4HB, IFT122, TMEM126A, GATA4, SIL1, ALG8, SMAD9, CC2D1A, SMN1, PRKDC, HPS3, EP300, LRPPRC, FGFR1OP2, UBQLN2, DHODH, DSTYK, MYO1E, POLR1D, ADNP, FOXP1, RBM20, EWSR1, YARS2, MYO5B, MMP14, SMC1A, SMARCA4, H4C5, NKX3-2, EGLN1, PEX3, DIABLO, GSS, CDC5L, SMARCAD1, CCDC88C, KRT18, RPIA, LMAN2L, SLC11A2, KRT8, PLOD1, ZNF513, PCCB, ARCN1, DNAJC5, BLOC1S6, HSPA5, DCPS, NDUFB11, VPS11, RAB7A, OSTM1, HAL, HADH, PLPBP, HK1, C12orf57, FLAD1, ATIC, EXOSC8, CRELD1, GDF5, CNNM4, NPM1, NEU1, SALL1, MAP3K1, TAF15, ADAR, PIK3R2, MMAB, MLH1, CDH1, MT-ND3, CDCA7, B9D1, EIF2AK3, LRBA, RMND1, EDC3, CD46, CTSA, RAD51B, ATXN1, ATP13A2, KLF6, MTPAP, COG7, ASXL3, RBMX, GFI1, GPHN, NBN, PRPF6, ELP2, OXCT1, GLB1, CSNK1D, RRAS2, GALC, SFPQ, ISCA2, SOD2, TUFM, NSD2, PDE4DIP, CLDN1, EIF2B4, TDP2, MRE11, H4C6, CITED2, BRCA1, C2CD3, TAPBP, AMPD1, ETFB, SCARB2, TPR, EFTUD2, ACTN1, ERLIN1, POLR3A, ASPH, SARS2, CDT1, FMR1, IFT80, NECTIN1, NSUN2, PRCC, ADAMTS18, UMPS, H4C2, PCLO, TUBGCP6, PUF60, GUCY1A1, ABHD11, NARS2, GMNN, EIF2B3, MKKS, GLUL, MYD88, PDHX, CPT2, RTN4IP1, RMI2, PEX19, EVC2, BLM, ARHGAP31, EHBP1, SMARCB1, TUBA4A, ADD3, IL36RN, LMNB1, H4C12, PRKCSH, SOBP, ERCC3, GALNT12, ACACA, CLDN4, SPTBN2, VEGFA, EPS15, TPM3, TELO2, HDAC4, PARN, TNIK, MUC1, EPHB4, CTPS1, STIM1, ACAD9, KRT14, ARID1A, NRAS, SARDH, CDKN2A, SERAC1, PIK3CA, SIPA1L3, H4C13, MYO6, WRAP53, QRSL1, PMPCA, TBXAS1, UROD, MAP2K2, ATAD3A, ADAM17, IL11RA, CHMP4B, UFSP2, NOTCH3, LYRM7, PSIP1, UQCRB, TXN2, COQ8B, MAGED2, PCNA, MATR3, SKIC3, CDK12, FYCO1, CREBBP, MPC1, NHEJ1, TRIM27, ARFGEF2, SMN2, DDOST, ATP8B1, AARS2, PC, H4C8, PALB2, HSPA9, PEX12, MACROD1, ZNF521, TPM2, LRSAM1, MTHFD1, KANK1, ING1, HADHB, NLRP7, SET, ZNF644, BICC1, IGBP1, DSG2, TCF12, ACO2, LAMB3, ACTN4, OPTN, TJP2, NDUFA1, IGF1R, TTC19, XPR1, KHDC3L, HSD11B2, NDUFA13, VIL1, GYS1, CWF19L1, CLPB, ALDH5A1, WDR81, SPR, TTBK2, FIG4, FGD4, TCTA, RPL26, RANBP2, ZNF687, ERC1, CEP85L, LAMTOR2, FBH1, SELENON, PSMB8, PLAT, GCDH, POLR1A, LDHA, ERCC5, FAR1, CCDC28B, CKAP2L, B3GALNT2, ETHE1, CD151, EDN1, BCKDK, RAD50, HSD17B4, AK2, TBL1XR1, ALDOA, TTC7A, NDRG1, SDHAF2, SDHB, IRAK4, MYO7A, CCDC8, ZNF148, B4GALT1, HIBCH, LAMA3, MKS1, LSS, CDK9, CSNK2A1, ZFHX4, FIP1L1, CTNNB1, KCNA5, CBFA2T3, PKD1L1, SCRIB, H4C15, EHHADH, CCM2, EEF1A2, DCHS1, DRC4, LRP6, MVK, HSPBAP1
